Paper: PMC11383604
Source: Rummagene, which extracts columns of genes from supplementary tables. Genes are given as human symbols even where the study used another organism, and not in the table's order.

Column: jciinsight-9-181024-s150.pdf-0-Gene
Genes (5): EEF1A1, GAPDH, MUC5AC, MUC5B, PPIA
